Source: Rummagene, which extracts columns of genes from supplementary tables. Genes are given as human symbols even where the study used another organism, and not in the table's order.

Genes (5): DYNLT2B, HLA-F, APOBEC3F, LRP3, FOLH1
Column: 41467_2024_55392_MOESM7_ESM.xlsx-Sheet1-Gene

Paper: PMC11685779
